Paper: PMC6429430
Gene lists read by software from the paper's tables and supplementary files (Rummagene). Names were converted to human gene symbols, whatever the organism studied; row order is not kept.

Column: cn8b00620.nxml--Unnamed_0
Caption: for inhibition of enzymatic activity, these compounds selectively inhibited the HDAC1 and HDAC2 isoforms (**Table 1**)  In Vitro Inhibitory Profile of Rodin Compounds, CI-994, and Cpd-60atargetHDAC1HDAC2HDAC3HDAC4HDAC5HDAC6HDAC7HDAC8HDAC9HDAC10HDAC11
Genes (11): HDAC5, HDAC9, HDAC10, HDAC7, HDAC3, HDAC8, HDAC6, HDAC2, HDAC11, HDAC1, HDAC4
